Paper: PMC10652311 (part 1 of 2)
Gene lists read by software from the paper's tables and supplementary files (Rummagene). Names were converted to human gene symbols, whatever the organism studied; row order is not kept.

Column: ACEL-22-e13982-s007.xlsx-anti-immunosenescence_genes-T_cells
Caption: than in mice and in young mice than in aged mice (Figure 2a; Table **S4**)  Table S4  Click here for additional data file
Genes (7): ISCU, PCBP1, SOCS1, RPS28, RSF1, PITHD1, SUN2

Column: ACEL-22-e13982-s007.xlsx-anti-immunosenescence_genes-B_cells
Caption: than in mice and in young mice than in aged mice (Figure 2a; Table **S4**)  Table S4  Click here for additional data file
Genes (9): PPP1CC, PPP2CA, PCBP1, SRSF9, YWHAB, SNX9, ISCU, SUN2, RSF1

Column: ACEL-22-e13982-s007.xlsx-anti-immunosenescence_genes-Macrophages
Caption: than in mice and in young mice than in aged mice (Figure 2a; Table **S4**)  Table S4  Click here for additional data file
Genes (7): GTF2I, PCBP1, SRSF9, NDFIP1, SRSF4, RAC1, DOCK8

Column: ACEL-22-e13982-s007.xlsx-anti-immunosenescence_genes-NK_cells
Caption: than in mice and in young mice than in aged mice (Figure 2a; Table **S4**)  Table S4  Click here for additional data file
Genes (11): ZBTB38, PPP1CC, SRSF9, ARF6, YWHAB, MICU2, TBX21, MCL1, ATP1A1, PRRC2B, PCBP1

Column: ACEL-22-e13982-s007.xlsx-immunosenescence_genes-T_cells
Caption: than in mice and in young mice than in aged mice (Figure 2a; Table **S4**)  Table S4  Click here for additional data file
Genes (42): CLIC1, CD52, CD84, LY6E, PSMB8, CAPNS1, CAMK2D, ITM2C, TMBIM6, PTPRCAP, PKP3, TSPAN13, CD79B, CTSS, TXN, IFI27, CRLF2, CD79A, CXCR6, CCL5, MRPL52, RAC2, SDF4, LY6S, IZUMO1R, SMPDL3A, PGLYRP1, CDK2AP2, TNFRSF18, SHISA5, ARL6IP1, TSPAN32, H2AZ1, RINL, CD4, ANTKMT, MDH1, LY6D, TRAF1, PLAAT3, THAP3, NDUFA13

Column: ACEL-22-e13982-s007.xlsx-immunosenescence_genes-Macrophages
Caption: than in mice and in young mice than in aged mice (Figure 2a; Table **S4**)  Table S4  Click here for additional data file
Genes (12): CD24, CD79B, TXN, MIF4GD, HP, ACTG1, CD52, CD74, ATOX1, MDH2, CKB, PLBD1

Column: ACEL-22-e13982-s007.xlsx-immunosenescence_genes-NK_cells
Caption: than in mice and in young mice than in aged mice (Figure 2a; Table **S4**)  Table S4  Click here for additional data file
Genes (94): SHISA5, RPS3, CD7, VARS1, PPIL4, GIMAP6, RPL8, LY6E, PHB2, UBAC2, CXCR3, KIT, ID3, RPL18, RPL36A, TNFAIP8, PLD3, RPL35, RBM3, RPS10, RPLP2, CD226, RPS9, HVCN1, LY6S, COTL1, SAYSD1, RPL6, DNAJC8, RPL26, ST6GALNAC3, PDCD6, RPS7, CD27, FAU, DTX1, SPINT2, RPL10A, RAE1, THY1, RPL14, RPL11, SLC25A5, NR1I4, ANTKMT, RPL3, VSIR, RPS24, RPS2, LTB, NCR1, CD160, RACK1, MRPL30, KLK8, RPLP0, RPL9, MT-ND1, THAP3, SLAMF7, SKP1, CD3G, CIAPIN1, RPL23, KBTBD11, TCF7, RPL18A, SLC75A1, IL4R, AIM2, CD79A, BATF3, NRGN, MPP1, RPSA, RPL23A, EEF1B2, COX7A2L, SRSF5, TUBB, RPS18, RPL13, RPS4X, NAPSA, PLGRKT, LAX1, MRPL11, JAKMIP1, LSM4, RPS16, ITM2C, RPS15A, SNAP23, BORCS8

Column: ACEL-22-e13982-s010.xlsx-up_regulated_DEGs-T_cells
Caption: upregulated genes that are shared by all these three long‐lived species (Figure 2a,b; Table **S3**)  Table S3  Click here for additional data file
Genes (219): RPS27L, LUC7L3, CD63, SRSF10, SRSF7, JMJD1C, SYAP1, PCBP1, PNRC2, SPPL2A, SRPRA, PPP4R3B, SEC63, OSBPL8, CAMTA1, ITGB2, DCAF7, NDUFB4, SSR1, RNMT, SNU13, RAB1B, SS18L2, EIF3G, HNRNPA1, SRSF9, ZNF207, ZNF800, ADD3, RNASET2, NAP1L1, GCC2, CHD9, CD44, VIM, HNRNPH3, CAST, ARID5B, SAT1, PTMA, RNF125, UBLCP1, SRRM1, POLE3, ARGLU1, HNRNPA2B1, ENSA, MRPL1, ISCA1, POLR2L, PPP1CB, HSP90AA1, CXCR4, NDUFS5, RPL5, SUN2, SPSB3, RILPL2, TNFAIP8, RNPS1, HMGB1, UBXN4, TMBIM4, SPOCK2, SLC20A1, S100A4, CHMP1B, MVP, SNRPD2, USP8, FLNA, SUPT16H, GUK1, EID1, TAGAP, WDR33, GNG2, BAZ2A, TOB1, DHX36, MED4, BLOC1S1, LRRFIP1, NDUFB2, FYTTD1, CCNI, EPB41, SCML4, CAP1, RNF19A, HPRT1, NDFIP1, RPL15, NCR3, HOPX, SNRNP200, SYNGR2, PIP4K2A, CHD2, ATP6V0E1, SSR4, PPP1R10, CD3E, NUCB1, ZNF644, MAPRE2, ZFP36, TXN, KLF6, AKAP9, BBX, TMCO1, UBE2V1, FLOT1, NUCKS1, DPP7, UBA52, SEC61G, FTL, DDX21, SOD1, HNRNPH1, LSM7, CIRSR, PGK1, SORL1, PITHD1, CSDE1, TIAL1, ANKRD12, MGST3, MPHOSPH8, FXR1, RPS12, MMADHC, RSL24D1, RAB27A, TRAPPC1, CD99, PAPOLA, XBP1, NELFE, GABARAPL1, CCAR1, CDC25B, SIVA1, SLC25A6, ATP6V1G1, ATG12, NDUFB1, RPS19BP1, DUT, SH3BGRL, RPL7A, ISCU, EML4, KTN1, PCM1, SYPL1, ATP6V0C, CORO1B, DDX17, BTG1, TERF2IP, RPN1, PTDSS1, UBE2D2, MCL1, RNF181, PPIG, SLC25A39, PTPN4, PPP4R3A, ERH, GPI, SHOC2, PTPRC, PTPRE, YPEL5, TPI1, VAMP5, HNRNPDL, NDUFAF3, DDIT4, TBCC, IK, EIF3J, DYNLT1, MTDH, PSMB9, ELF1, TM9SF2, SRGN, SRP14, LDHB, SERPINB1, ANXA1, RPS28, BIRC2, RSL1D1, CDC42SE2, LNPEP, ZNF706, TNPO1, JAK3, WAS, VPS28, ICOS, RAD21, PRPF6, RSF1, HM13, TAF7, BZW1, TXNIP, UBE2J1, SLC75A1, PIM2, TMEM167A

Column: ACEL-22-e13982-s010.xlsx-up_regulated_DEGs-B_cells
Caption: upregulated genes that are shared by all these three long‐lived species (Figure 2a,b; Table **S3**)  Table S3  Click here for additional data file
Genes (239): SMAP2, EID1, NCBP2, ZNF296, RPL15, PTPRC, KPNA2, LRRFIP1, EAF2, GPI, TPI1, KRR1, TMEM167A, BZW1, METTL9, CXCR4, RSF1, PCBP1, RBM42, ATP6V0E1, SRP54, RPL7A, SRRM1, DUT, NOP58, ZNF644, NUTF2, AKAP9, ISCA1, ZFC3H1, WDR33, ADI1, RPS19BP1, RPL13A, CCNI, DDX24, CHMP1B, DPP7, ZFR, MEF2A, BOD1L1, ZBED5, TLK1, RPA3, EEF1B2, HP1BP3, MPHOSPH8, HSPH1, GPX4, HMGA1, ARID5B, ATP2B1, S100A4, SYAP1, GUK1, FYTTD1, MED4, SSR1, LITAF, STAU1, PHACTR1, RNF19A, SRSF7, FXR1, RNASEH2B, NDUFB2, ATP6V1G1, CCDC50, RSL1D1, PCM1, AFTPH, CD44, P4HB, GCC2, PTMA, LUC7L3, SETX, NOP16, ENOPH1, DDX17, RAB1B, PWP1, LAPTM5, OSBPL8, SYNGR2, SLC25A39, PGK1, HERPUD1, RPS12, ZNF706, ARGLU1, ODC1, ZNF800, RNASET2, PTPN2, ZNF148, PPP4R3B, PPP1R10, HMGB1, MTDH, TP53INP1, SRSF9, CAST, CD63, DCAF7, PRPF6, ATP6V0C, ZNF580, NDUFAF3, ITGB1, ERH, RPL5, GRINA, EVI2B, RAD21, BAZ2A, YWHAB, FCER2, CALCOCO2, PRKD3, KPNB1, CD99, CTR9, UBE2J1, DHX36, N4BP2L2, PPP2R5E, DDIT4, SEC62, KMT2C, CHMP4A, PRPF40A, PPP1CC, SMDT1, USP8, TNPO1, GPAA1, ISCU, FLOT2, CIRSR, POLR2L, RPS28, PNISR, HSP90AA1, DDX21, ATG12, SPPL2A, RANGRF, RNPS1, SIVA1, RAB30, PPP2CA, BBX, MMADHC, SPSB3, UBE2D2, CCNC, TXN, RPS27L, DDX39A, TMX1, SEC61G, DRAM2, SOD1, SRP14, MGST3, BLOC1S1, AKIRIN2, SHOC2, SYPL1, SIGLEC10, SNX9, DHX29, ERICH1, LSM7, SNU13, ATP1B3, CD24, UPF2, SAP18, HNRNPH1, HM13, SLC25A6, ZNF207, VPS28, CD164, SAT1, ATG4C, LRPPRC, UBA52, ZNF292, POLE3, UBE2V1, HPRT1, CHD9, ZRANB2, WDR74, SUPT16H, SS18L2, NDUFB1, CEP350, ATM, PPP4R2, HNRNPDL, ENSA, PPIG, JCHAIN, HNRNPA2B1, PPP4R3A, EIF3J, RNMT, CSDE1, HNRNPA1, SUN2, DNAAF2, NUCKS1, TAF7, ACADVL, RSL24D1, RILPL2, CAMTA1, OXR1, NDUFB4, MBD4, ANXA6, DDX46, CAP1, PAPOLA, FTL, GSPT1, DYNLT1, HNRNPH3, ARHGAP24, NFE2L2, SNRPD2, ITGB2, UBXN4, ZNF593, PIK3AP1

Column: ACEL-22-e13982-s010.xlsx-up_regulated_DEGs-Macrophages
Caption: upregulated genes that are shared by all these three long‐lived species (Figure 2a,b; Table **S3**)  Table S3  Click here for additional data file
Genes (218): KTN1, ERLEC1, SPATS2, SNU13, CALCOCO2, ZNF281, ARID5B, LRRFIP1, CALU, ATP2B1, NDFIP1, ISCA1, SRRM1, IL6R, OSBPL8, DDX21, DDX17, OAZ1, WAS, ATG12, PAPOLA, RNASEH2B, ZNF706, RPS19BP1, TP53INP1, IDH2, RAD21, DDX46, MMADHC, LENG8, DRAM2, MPHOSPH8, ACADVL, NDUFAF3, RPL5, DYNLT1, ACAA1, PPA1, CSNK1A1, ARRB2, SRPRA, ZNF580, TMEM167A, RBM42, SETX, NDUFB4, ANKRD10, LAP3, CAP1, DHX36, SYAP1, JAML, PRPF6, SEC61A1, PPP4R3B, ADD3, MDFIC, ZNF385A, CFD, FLOT1, ZNF292, FAM204A, BBX, ATP6V0C, GNPTG, P2RY13, DDX18, PLD3, TUBGCP2, SNX6, MFSD11, SLC25A6, USP22, RPL15, SAMD9, DUT, TPI1, UBE2D2, SLC11A1, RAB9A, POLR2L, ARFGAP3, CHMP4A, SLC8A1, PRPF40A, SRSF9, HMGA1, DNAJB9, CAST, AKAP9, CSDE1, ATP6V0E1, SLC20A1, RNF181, S100A4, G6PD, LIPA, NUCB1, PDIA4, GPI, SH3BP2, SS18L2, CXCR4, DUSP23, PABPC4, CHD2, SYPL1, RNMT, SPPL2A, FCGRT, RNASET2, CD164, RAB10, SHOC2, DPP7, ARHGAP4, RPL12, MGST3, SRP54, CTBS, HNRNPA1, ZNF593, SEC63, MRPL23, EIF3J, NUTF2, CEP350, OXR1, KDELR2, SEC62, GSPT1, VIM, PTMA, ZNF207, LTA4H, BOD1L1, GPBP1, EVI2B, AKIRIN2, PTPN2, C1QB, ERICH1, DNASE2, QPCT, SFT2D2, HPRT1, UBLCP1, ERH, ZNF644, MAFB, S100A10, ADI1, PSTPIP2, CCNI, GNAI3, MYLIP, SERPINB1, PCBP1, HSP90AA1, ZNF638, UBA52, SPCS2, UBE2D1, VPS28, UPP1, BLOC1S1, RNF13, BPTF, HSPH1, PPP1R10, FYTTD1, GABARAPL1, MBD2, GTF2I, AIF1, GPAA1, NUCKS1, PGK1, LY96, DHX29, GUK1, TNFRSF14, C1QC, CHD9, CD63, PGD, VPS13C, NBR1, CD99, CELF1, RSL24D1, ARL4A, RNF19A, UTRN, ZNF800, HM13, SRSF4, PPP4R3A, LSM7, PTTG1IP, BAZ2A, JOSD1, RILPL2, SEC61G, DOCK8, PRKACB, SLC39A7, GYG1, LYZ, UBE2J1, NDUFB1, FTL, TXN, STAU1, USP8, UBE2V1, C1QA, DCXR

Column: ACEL-22-e13982-s010.xlsx-up_regulated_DEGs-NK_cells
Caption: upregulated genes that are shared by all these three long‐lived species (Figure 2a,b; Table **S3**)  Table S3  Click here for additional data file
Genes (246): ALG13, ZNF106, YWHAZ, PDE4B, VPS28, ARF6, USP15, HPRT1, CD58, ATP6V0E1, TMEM167A, TRIM22, RNF19A, CTR9, ZNF580, CCSER2, ZKSCAN1, HNRNPDL, UPP1, ATOSA, RPS3A, ARL5B, RB1, HMBOX1, CHST11, GUK1, ATL3, CDK16, SHOC2, CD46, CCDC186, NUP58, EIF2S3, PTMA, ZNF207, CBLB, XPO1, HMGB1, YWHAB, FLOT1, LYST, FAM13B, NR4A2, DPP7, UBE2D2, SH3TC1, PPP2R2B, INPP4A, ZNFX1, DCAF5, PSTPIP2, SRPRA, ERO1B, PPP4R3A, UBLCP1, ISCA1, RAB27A, ACAP2, MEX3C, AFTPH, ERCC5, STK4, CXCR4, SRSF9, TLE4, MZT2B, CD3E, VAMP5, SDAD1, ZNF644, GZMM, DDIT4, VCAM1, DDX17, NR3C1, TIPARP, ZNF292, HLA-DRA, CFLAR, ADD3, TERF2IP, BRD2, ZNF800, EXOSC6, AMD1, ATP8A1, CD8A, SUPT5H, QTMAN, RAB7A, GPI, NDUFB2, RACK1, EPC1, TBX21, PTGER4, KLRD1, SYNE2, INTS6, FBXO21, MAN2A1, NUFIP2, DYNLT1, RERE, RBMX, MCL1, VPS13D, POM121, NDUFB1, RICTOR, RNF125, LNPEP, AKNA, CD74, FAM120A, MED13, PPP4R3B, HSP90AA1, ASXL1, RANBP2, PRPF8, IFITM3, RALGAPA1, JMY, NME2, CYFIP2, PPP2R5C, UBR5, ZNF770, MBD5, SS18L2, NRDC, TNIP2, SP140, SKP1, GNG2, RTN4, CD63, ARMCX3, AGAP2, SYNRG, CPD, ZNF638, PRKACB, KLF12, SFMBT2, FYN, MAP3K2, AKAP5, MICU2, SNU13, TM9SF2, CEP350, DYNC1H1, CCDC88C, CLEC2B, HERC1, MATK, HELZ, SAMD9, HNRNPA2B1, PTPN4, ZBTB38, UBA52, HCFC1, KLHL24, LRBA, SRRM1, GABARAPL1, FBXW11, CAST, NCOA1, S100A4, NOSIP, GBP1, RORA, LEMD3, UBE2V1, WDR33, EML4, PHF20L1, RCAN3, KLHL28, DNAJB14, TBL1XR1, NHLRC3, DGKD, PRELID3B, VPS13C, ITPRIP, RBM33, SYPL1, ORMDL1, SRP14, MT-ATP8, SLC38A2, SETX, EZR, FNBP4, UHMK1, ZNF148, PPP6R2, TMX4, TIGIT, MED19, HLA-DMA, NUCB2, AGO3, FTL, ATM, SLC25A6, SEC61G, TRAT1, TXN, SLC5A3, GNPTAB, RPS12, PIP4K2A, AKAP17A, ZNF24, PRDM1, PLCG2, RPS6KA3, ZNF706, RPS28, NIN, DDX3X, PTPRC, RNF149, PTPRA, POLR2L, SMCHD1, ATP6V0C, APOL6, PPP1R2, ARIH2, CMTM3, NEK1, PIK3R1, TNFRSF14, EIF3J, RNF213, SERPINB1, PCBP1, SRP54, PRKCH

Column: ACEL-22-e13982-s010.xlsx-up_regulated_DEGs-Neutrophils
Caption: upregulated genes that are shared by all these three long‐lived species (Figure 2a,b; Table **S3**)  Table S3  Click here for additional data file
Genes (20): ANKRD12, HOPX, LYZ, CFD, FTL, NFE2, UPP1, JAML, PTPRC, ATP6V0C, QPCT, OAZ1, CAPG, ATP6V0E1, BSG, IGSF6, TXN, RPS6KA1, LAPTM5, TMED3

Column: ACEL-22-e13982-s010.xlsx-down_regualted_DEGs-T_cells
Caption: upregulated genes that are shared by all these three long‐lived species (Figure 2a,b; Table **S3**)  Table S3  Click here for additional data file
Genes (442): UQCC2, TCP1, GRAMD1A, EIF3H, CCT5, NDUFA9, IER3IP1, SLC25A5, COX6B1, RETREG1, PSPH, MGST2, PPIL2, NSMCE4A, ABHD8, WDR89, SELENOP, ARPC1B, MRPL52, HPRT1, HSDL1, PPP1CA, SP100, SRPK2, HIBADH, PIGP, SWT1, RNF187, SUGT1, MACROH2A1, PSMB6, ATP5F1B, ZNF292, WASHC1, RPL3, TPST2, CBX7, ENTR1, THAP3, TMEM192, NPM1, DPH3, NISCH, ESD, TNFRSF18, ZKSCAN3, SMIM11, B4GALNT1, USE1, JAKMIP1, RPGRIP1, PSMB8, HVCN1, GNB2, TRIB2, AHCYL2, RABAC1, ARL5C, NDUFB5, LEF1, IDH3B, FBXW2, MANF, NAB2, FAM114A2, NIPSNAP3B, CIAO2A, PIM1, TACC1, PTCD2, TM6SF1, CBR1, PFDN1, FAM3C, ARF5, RIOX2, GLMP, CXCR6, ATP6V0E1, CAMK2D, NGDN, TUBB, ATP5F1A, MRPL30, IL6R, HM13, SLAMF6, STAP1, RAB9A, CLCN4, NSMCE1, SHISA5, LSM4, SRPK1, TYROBP, HSD17B8, UQCRC2, PSMD4, TMEM167A, NDUFA13, GNAI2, HDGFL2, ABRACL, SDHAF1, SRPRA, MTA3, ADCY7, PTPRCAP, CCR9, COPS9, MED8, FAAH, DYNLL1, PPP4R3B, ENTREP3, FAM220A, TSPO, ACTL6A, RAMAC, BAG1, CAPZB, BOD1L1, CD79B, CDK4, TEN1, EMB, EIF3M, SEC61B, PRPSAP1, VCF1, CRLF3, ANTKMT, TCEAL9, SRI, PGLYRP1, CD4, TXNDC5, IKBKB, TOMM34, COX14, TRAPPC6B, COQ5, GRAMD2B, SPR, REXO2, UBE2J2, RPL41, ACTR3, STX4, PYCARD, RPL21, IL21R, RPLP0, SEPTIN1, KBTBD11, TDRP, CENPA, ZRSR2, FRMD8, SKP1, IER5, TPRG1L, ACP5, TAF10, MT-ND1, TXK, SNRPG, RP9, NANS, TCF7, CNP, PRKCQ, TSPAN32, DPYSL2, SYS1, SLC50A1, RPS9, TSPAN13, KLF7, CDK2AP2, IDNK, GNGT2, ZMAT5, RWDD4, GLTP, ITM2C, UQCC3, NDUFV3, CD79A, RPS15, DAD1, RPS5, MPND, IL4R, MDH1, EIF5A, EIF3I, TXN2, AKR1A1, PKP3, TEX261, PGS1, CDKN2D, CTSS, RPL14, CD47, CHMP4B, TMEM160, SELENOW, ACADL, MRPL58, SIN3B, PACSIN1, SFR1, NT5C, DDX39A, UBE2R2, FLNB, IGFBP4, LTB, TRAF1, NSMCE3, FKBP4, IFI27, CCND2, CDIPT, EXOSC3, GTPBP2, CRLF2, CD8B, RRP1, ATP1B3, DGKA, MINPP1, CRIP1, UQCRH, MTARC2, PSENEN, GTF2I, CNN2, NME1, SEC11C, RINL, TOMM20, LAMB3, IZUMO1R, EVA1B, SVBP, NRDC, PPP4C, NONO, SNU13, HSD11B1, CD84, PRELID3B, MARCHF2, NDUFA6, LIMD2, METTL23, PRDX6, CRIPT, NEURL3, COX7A2L, PYM1, JPT1, KRIT1, PPIA, CYB5A, SDHA, COA3, GBP7, HIGD1A, PLAAT3, KLK8, NSG2, C12orf57, TONSL, STX5, DPH5, TMEM108, PAK1IP1, RPS13, LY6S, GEMIN7, NUDT16, RBM7, TESC, CLIC1, SLC25A11, HJURP, EIF3E, VASP, PSMB1, TPT1, NT5C3A, ARHGAP45, RGS10, CAPNS1, RPSA, CTSD, FTL, RAB3IP, POP5, NR2C2AP, ANP32A, USP50, NDUFA10, CD52, CR1L, PHGDH, EMG1, GYG1, PDLIM1, PITPNA, PIGQ, DMAC1, MDH2, MED28, GATD1, PTP4A3, DUSP11, RAC2, ACOT13, GLRX5, POLR1D, H2AJ, KLRK1, H2AZ1, RAMP1, IRGM, EBP, LETM2, ATXN7L3B, MAN2B1, RPL32, ATP5PD, STX16, RPS24, RBM4B, CLTA, ATP5ME, NRAS, MCRIP1, TBC1D10C, FKBP1A, TP53, RAB8A, TECPR1, KCNN4, NCOR2, UBE2S, MRPL33, EEF2, RMND5B, ACYP1, CD53, PDRG1, ZNF148, ATP6V1D, SRSF5, PGLYRP2, LY6E, DNAJC15, CCT4, HNRNPF, GLE1, ACTN1, MTFR1L, TIPE2, SEC11A, KLHDC1, NOP53, RPL36A, ARL6IP1, ADH5, MDP1, FCER1G, FXYD5, TMEM134, SMAD7, MRPL32, IFNGR1, ATP1B1, CWC15, LAMTOR2, THY1, DPP3, TREML2, MRPS16, GZMA, SWI5, ADIPOR1, SMPDL3A, ZFAND6, ARHGAP31, RPS16, CD72, UTP11, ITGB7, PLGRKT, METTL1, RPS18, ARPP19, PLCXD2, TMEM234, SELPLG, VGLL4, ATP5F1D, RTP4, EHD3, SF3B3, MT-ND2, KLF2, RBMXL1, ITPKB, SLC25A4, LCK, CETN2, WASHC3, SNRPF, RPS4X, SLC17A9, TENT5A, TXN, PPM1H, PRKCA, TMBIM6, EMC10, NPC2, SPTSSA, CCL5, PSMA3, PSMB3, SMC4, SDF4, ASS1, JUND, YWHAH, PELI1, LY6D, RER1, ATP5F1C

Column: ACEL-22-e13982-s010.xlsx-down_regualted_DEGs-B_cells
Caption: upregulated genes that are shared by all these three long‐lived species (Figure 2a,b; Table **S3**)  Table S3  Click here for additional data file
Genes (430): NCF2, MDP1, PPIA, H3-3B, SLAMF6, STX4, IKBKB, ELOB, CLIC1, RNF187, TRAF1, SH3BGRL3, CD84, SIPA1, PRKD2, TXNDC5, ATP5F1B, RDM1, DUSP11, PPP1R16B, UQCC2, IL21R, KRIT1, CCNL2, POLR2M, GEMIN7, IDNK, USP50, NDUFB5, DDX54, SPTSSA, FCMR, ATXN7L3B, SDHAF1, CRLF3, PIM1, PSMA1, RBM4B, PAFAH1B3, GATD1, RPL41, ACOX3, IL4I1, ATP5ME, NSMCE3, NISCH, SERINC3, MPND, DYNLL1, GRAMD2B, HMOX2, LIMD1, CTSS, TP53, CD180, HEXB, PSMB8, LAX1, FILIP1L, IDH3B, B3GNT8, VASP, RPSA, TRNAU1AP, SNRPG, FCHSD2, CR1L, BLNK, PDCD2L, COQ5, CCT5, GNAS, PARP2, FKBP4, CRIPT, PLAC8, DUS2, EBF1, FAM220A, UBAP2L, IER3IP1, TBC1D10C, ARPC4, FLNB, TCEAL9, RPS4X, PTPRCAP, CDK4, FAM111A, RBMXL1, DNASE2, WDR89, EIF5A, CHST3, IRGM, TGFB1, TIPE2, DAPK3, IRAG2, POP5, PSMC4, SNU13, ACADL, SMIM14, SFN, MT-ND4, NOL7, APOE, ERO1B, CD52, HVCN1, CLTA, HES6, TACC1, SFR1, RPS16, TUBB, ABRACL, JPT1, ARPP19, ACTR3, NME1, TMBIM6, SWI5, GIMAP1, GIMAP6, RPL21, SP100, RAMAC, FBXW2, ACYP1, TEX261, CALHM2, SNN, SWAP70, TONSL, MT-ND2, RPL36A, LZTFL1, EIF3I, TRIM59, BLK, GRAP, PPP1R11, SMIM11, DNAJC9, CTSO, GTPBP2, PBXIP1, FTL, LSM4, CEP43, EIF3H, TMEM134, NCF4, CRLF2, HSPA5, TPRG1L, SAMHD1, ESD, CALM1, RPS5, MRPL52, TM6SF1, SERP1, IFT27, SCAND1, COX6B1, NFU1, UBE2R2, NEURL3, GNB2, FCGR2B, ARL5C, TRADD, FCRLA, SF3B3, CD24, SSRP1, SWT1, RAB9A, PGLYRP1, GPR171, CAMK2D, RPS24, HPRT1, EXOSC3, TRAPPC6B, MCRIP1, COPS9, PMF1, HM13, UBE2S, GLE1, H2AC25, CD47, STX16, PSMB6, ASNSD1, YEATS4, DMAC2, PLD4, ARPC5L, METTL23, BLVRB, BCAR3, PPIL2, COA3, SUSD3, TIMM8B, PKIB, JAKMIP1, RPS9, LY86, UTP11, REXO1, DMAC1, ARHGEF1, HCK, SVBP, CD2, SEPTIN1, NT5C3A, HIBADH, SCD, HCFC1R1, H3-3A, NDUFA13, PPP1CA, SLC50A1, VARS1, SRGN, FCRL1, PPCDC, TTPAL, DPH5, RRP1, PQBP1, SDC4, CAPNS1, NRM, CETN2, BIN1, LYNX1, UNC93B1, PAIP2, ZNF106, LY6S, DDX41, TREML2, THAP3, CNP, TSC22D4, PRPSAP1, TOR1AIP1, SEMA4B, RUBCNL, TRIM7, ADCY7, TRIM26, NXPE3, RDH12, RAB8A, NSMCE4A, MRPS16, ANTKMT, COX14, CHMP5, DNAJC5, B9D2, EMC10, RPL18A, SLC25A4, UQCRH, CTSC, FOXP1, SYS1, IER5, MRPL30, SAMD9L, STX5, TECR, TNFRSF13B, UCHL3, P2RX4, SLC28A2, SIN3B, TRMT1L, ZNF148, MTARC2, SLC25A11, PLEKHJ1, SBK1, RP9, DOK3, USE1, MYO1C, PPM1M, ZNF318, BNIP1, SRPRA, JUND, ATP6V0E1, NDUFV3, UQCRC2, TSPAN32, DDX39A, MIF4GD, EIF3F, CENPA, SYPL1, MT-ND1, RETREG1, TMEM167A, RCHY1, PGAP1, MED28, CERK, UQCRC1, CNN2, LY6E, CAPZB, RPS18, NOP53, IRF8, ADRB2, COX7A2L, RPL37A, POLD4, LTB, GLMP, TMEM108, MRPL12, SNX5, STRN4, ABRAXAS2, PLAUR, EMG1, PTP4A3, HSPE1, MINDY2, C12orf57, ATP5PD, CBX7, VGLL4, PHGDH, STK11, PSENEN, IL4R, ARHGAP45, B4GALNT1, PSMA3, LY6D, SEPTIN11, RBM39, PSAP, TMEM234, FUCA1, CD79A, H2AJ, ACTL6A, LAMB3, PLGRKT, ANP32A, HES1, MRPL43, GNGT2, LUC7L2, BFSP2, PRELID3B, PIP4P1, PLAAT3, ITM2B, S1PR4, DNAJC7, SELENOW, PKIG, CSPP1, SLC25A5, RPL4, ARHGAP30, KLF2, SHISA5, S100A10, MANF, PSMB1, NDUFA6, NSMCE1, CCR7, TCP1, SGMS1, MACROH2A1, NAPSA, POLR1D, PPT1, ORAI3, RETREG3, SKP1, RNASE6, SDHA, ZNF292, B3GNT5, BOD1L1, MZB1, PRKCD, ATP5F1D, YWHAH, TOMM34, TMEM160, PRCP, MARCHF2, DPH3, PXDC1, TXN, LGMN, DNAJB11, VCF1, RPGRIP1, CDK2AP2, PKP3, PPP4R3B, ADPRH, IFI27, NRDC, PIGQ, PDIA4, ICOSLG, NIPSNAP3B, CAPG, PITPNA
